Paper: PMC6445394
Source: Rummagene, which extracts columns of genes from supplementary tables. Genes are given as human symbols even where the study used another organism, and not in the table's order.

Column: v1.xml-Table_2-RNA_Sensor
Genes (5): TLR3, EIF2AK2, RIGI, TLR7, IFIH1
